Source: Rummagene, which extracts columns of genes from supplementary tables. Genes are given as human symbols even where the study used another organism, and not in the table's order.

Genes (1175): AAMDC, ABCB1, ABCE1, ABHD3, ABI2, ABL1, ABLIM2, ACACA, ACADSB, ACBD6, ACER3, ACO1, ACSL4, ACSS2, ACSS3, ACTN2, ACYP2, ADA, ADAM17, ADAM22, ADAM23, ADAMTS6, ADAT2, ADCY2, ADGRA1, ADGRG4, ADGRL2, ADGRL4, ADK, ADNP2, AFDN, AFF1, AFF4, AFG1L, AFTPH, AGAP4, AGBL3, AGO3, AGO4, AGPAT4, AGPS, AHI1, AIG1, AKAP6, AKAP7, AKNAD1, ALG6, ALKBH3, ALKBH8, AMFR, ANGPT1, ANK2, ANK3, ANKRD11, ANKRD17, ANKRD18B, ANKRD28, ANKRD30B, ANKRD31, ANKRD36, ANKRD36B, ANKRD36C, ANKRD55, ANKS1B, ANKZF1, ANO1, ANO10, ANOS1, ANPEP, ANXA5, AP1S2, AP3B1, APBB2, APLF, APOOL, ARFGAP3, ARFGEF1, ARFGEF3, ARHGAP10, ARHGAP23, ARHGAP5, ARHGEF10L, ARHGEF12, ARID1B, ARL15, ARL2BP, ARL8A, ARMCX4, ARPP21, ASAH2, ASAP1, ASAP2, ASB3, ASB9, ASTN1, ATAD1, ATAD2B, ATAD5, ATF7-NPFF, ATG16L1, ATOSA, ATP10A, ATP11C, ATP13A3, ATP1A1, ATP2C1, ATP6V1G1, ATP8A1, ATP8B4, ATP9B, ATRNL1, ATRX, ATXN7, B3GLCT, B4GALT6, BACH1, BAZ1A, BBS4, BBS9, BBX, BCAR3, BCAS3, BCCIP, BCKDHB, BCO1, BEND7, BIN3, BMAL1, BPNT2, BRD7, BRINP3, BTAF1, BTBD10, BTBD8, C1S, CA5B, CAAP1, CACNA1B, CACNA1E, CACNA1I, CACNA2D3, CADM1, CALN1, CAMK1D, CAMK2B, CAMKMT, CARHSP1, CARMIL1, CASK, CATSPERE, CCDC102B, CCDC112, CCDC136, CCDC14, CCDC148, CCDC178, CCDC186, CCDC59, CCDC66, CCNQ, CCNT2, CCNY, CCSER1, CCT3, CD160, CD200, CDC14B, CDC16, CDC40, CDC42SE2, CDC73, CDH12, CDH13, CDH18, CDH2, CDH9, CDK14, CDK5RAP1, CDK5RAP2, CDK8, CDKAL1, CDKL5, CDYL, CELF2, CELF4, CENPC, CEP104, CEP192, CEP44, CEP57L1, CEP70, CEP83, CFAP100, CFAP210, CFAP44, CFAP54, CFAP58, CFAP61, CFAP70, CFAP97, CGRRF1, CHCHD6, CHFR, CHIC2, CHM, CHN1, CHODL, CHRDL1, CHRNA7, CIAPIN1, CIT, CLASP1, CLIP4, CLVS1, CMC1, CNKSR2, CNTN4, CNTNAP5, COG5, COL19A1, COMMD10, COPZ1, CORO1C, COTL1, COX16, COX7A2, CPD, CPEB4, CPNE3, CPSF1, CPSF4, CRIM1, CRLF1, CRLF3, CROT, CRYM, CSMD3, CSNK1D, CTNNA2, CTNNA3, CTNNAL1, CTNNBL1, CTSK, CTTNBP2NL, CUL3, CWF19L1, CWF19L2, CYB5B, CYB5R4, CYYR1, DAPL1, DCX, DDX18, DDX46, DELE1, DENND1B, DENND2C, DENND5A, DGKB, DGKG, DGKZ, DICER1, DIP2C, DIS3, DLC1, DLGAP1, DMD, DMXL2, DNAAF11, DNAH11, DNAH14, DNAH6, DNAH7, DNAH9, DNAI1, DNAJC1, DNAJC15, DNAJC18, DNAJC6, DOC2A, DOCK3, DOCK9, DOP1A, DPF3, DPP10, DPY19L2, DPY30, DPYD, DRAM2, DRC11, DTNA, DTWD1, DTYMK, DUSP22, DYM, DYNC2H1, DYNC2I1, DYNLL1, DZANK1, EBF1, ECPAS, ECSIT, EEFSEC, EFCAB14, EFCAB5, EFCAB6, EFHB, EFL1, EFR3A, EHBP1, EIF1AX, EIF3H, EIF4G3, ELAVL2, ELF2, ELMOD1, ELOC, ELOVL5, ELP1, ELP3, EML1, EML6, ENAH, ENDOG, ENSA, ENTREP2, EPB41L4A, EPB41L5, EPHA3, EPHA6, EPS8, ERC1, ERC2, ESF1, ESRRG, EVI5, EXOC1, EXOC4, EXTL3, EYA3, F8, FAM135A, FAM13A, FAM149B1, FAM161A, FAM221A, FAM53B, FANCM, FAR2, FARP1, FBLN2, FBXL14, FBXL16, FBXL17, FBXL2, FBXW7, FBXW8, FCHSD2, FER1L5, FGF14, FHIT, FLACC1, FLI1, FMN2, FOXN3, FPGT-TNNI3K, FRAS1, FRMPD2, FRMPD4, FRS2, FSCN1, FSD1L, FTCDNL1, FUNDC2, FYN, G2E3, G3BP2, GABBR2, GABPB1, GABRB2, GAK, GALC, GALNT13, GALNT9, GARNL3, GATA4, GATD3, GCLC, GCSAM, GDAP1, GDPD2, GET1-SH3BGR, GFRA1, GIGYF2, GIPC2, GK, GLB1L, GLB1L3, GLCCI1, GLG1, GLI3, GLRB, GLT1D1, GMEB1, GNAI1, GNAO1, GNB1L, GNL1, GNL3L, GNPTAB, GOLGA4, GOLGB1, GOLM2, GON4L, GOPC, GOSR1, GPATCH11, GPCPD1, GPHN, GPR63, GRAMD1C, GREB1, GRIA3, GRIA4, GRIK1, GRIK4, GRIK5, GRM1, GSK3B, GTF2E2, GTF2H2, GTF2H2C, GTF3C3, GUCY1A1, GUF1, GULP1, GYG1, H2BW1, H4C16, HACE1, HBS1L, HCFC2, HCRTR1, HDAC3, HDAC9, HELLS, HEMK1, HERC1, HERC4, HGSNAT, HHLA1, HIBCH, HIKESHI, HLCS, HLF, HMGA2, HMGCL, HMGCLL1, HMGN3, HNRNPLL, HNRNPR, HOMER2, HPSE2, HS6ST1, HSPE1-MOB4, HUWE1, HYDIN, IFI44, IFT43, IFT81, IFT88, IGF1, IGSF5, IL1R1, ILKAP, IMPACT, INPP4B, INPP5B, INTS8, INTU, IP6K2, IPPK, IRAK1BP1, ITCH, ITFG2, ITGA4, ITGB3BP, ITIH5, ITPR2, JAG1, JMJD1C, JPH3, JUP, KATNA1, KAZN, KCNAB1, KCNAB2, KCNH7, KCNH8, KCNIP4, KCNJ10, KCNMA1, KCNQ5, KCNT2, KCTD1, KCTD21, KDM4B, KDM5B, KHDC1, KHDRBS2, KIAA0319L, KIAA0586, KIAA0930, KIAA1328, KIF13B, KIF15, KIF25, KIF3A, KIF6, KIFAP3, KIT, KIZ, KLF7, KLHL2, KLHL32, KRABD4, KRABD5, KTN1, KYAT3, L2HGDH, L3MBTL4, LAMA2, LAPTM4B, LARP1B, LCORL, LDAH, LDLRAD3, LEMD3, LGMN, LHPP, LIMA1, LIN52, LINGO1, LINGO2, LIPA, LMBR1, LMLN, LMNTD1, LMO3, LNX1, LONRF1, LOXL4, LPP, LRCH3, LRMDA, LRP1B, LRPPRC, LRRC1, LRRC23, LRRC40, LRRC7, LRRC74B, LRTM2, LSAMP, LTBP1, LUC7L, LUZP1, MACROD2, MAGI1, MAIP1, MAN1A2, MANBA, MAP2K4, MAP2K5, MAP4, MAP4K4, MAP4K5, MAP9, MAPK10, MAPK6, MARCHF1, MARCHF10, MARCHF6, MARCHF7, MARK1, MAST4, MATCAP2, MBOAT2, MCC, MCMDC2, MCU, MCUR1, MDGA2, ME3, MED13L, MED27, MEF2A, MEF2C, METAP1, METAP2, METTL15, METTL25, MFSD1, MGAT4C, MGAT5, MIA2, MIB1, MICAL1, MICU3, MIGA1, MIMS1, MINDY2, MIPOL1, MIX23, MLH3, MLLT3, MME, MOG, MORN1, MPPED2, MRPL1, MRPL18, MRTFA, MSI2, MTBP, MTM1, MTMR1, MTMR12, MTOR, MTRR, MTSS1, MTURN, MTUS1, MTUS2, MVB12B, MYH9, MYO18A, MYO1B, MYO1E, MYO3B, MYO5B, MYO6, MYO9A, N4BP2, N4BP2L2, NAA25, NAALAD2, NACC2, NALCN, NAT10, NAV1, NAV2, NAV3, NBAS, NBEAL1, NBPF14, NBPF26, NCBP3, NCK2, NCOA2, NCOR1, NDRG3, NDUFA5, NDUFAF2, NDUFAF6, NDUFB6, NDUFS4, NEBL, NEDD4L, NEGR1, NEK10, NEK11, NELFA, NETO1, NETO2, NFE2L2, NFIA, NFIX, NFKB1, NFKBID, NFXL1, NFYC, NKAIN2, NKAIN3, NKAP, NMD3, NME7, NOL10, NOL8, NOVA2, NOX5, NPM1, NQO2, NR3C2, NRCAM, NRDC, NRF1, NRG2, NRG3, NRG4, NRXN1, NRXN3, NSRP1, NSUN6, NT5DC1, NTNG1, NUCB2, NUDCD1, NUP107, NUP205, OBSL1, OCA2, ODAD3, ODR4, OR3A2, OSBP, OSBP2, OSBPL1A, OSBPL8, OXCT1, OXR1, PAAF1, PABIR3, PAIP1, PAK3, PALLD, PALS2, PAM, PANK3, PAPSS2, PARN, PARP11, PAWR, PBX1, PBX3, PCBP3, PCDH11Y, PCDH15, PCDH19, PCDHA1, PCGF6, PCMT1, PCSK6, PCYT1B, PDE1C, PDIA5, PDLIM5, PDPN, PDS5A, PEAK1, PEBP1, PER3, PEX5, PFKP, PGM2, PHACTR4, PHF20, PHF20L1, PHF21A, PHIP, PHKB, PHTF1, PHTF2, PI4K2B, PIGP, PIGX, PIK3CG, PIKFYVE, PIP4K2A, PIP5K1B, PIWIL2, PLA2G4A, PLCH2, PLEKHA1, PLEKHA3, PLEKHA7, PLEKHA8, PLEKHM1, PLXDC1, PMS2, POGLUT1, POLA1, POLN, POLR1A, POLR2B, POLR2F, POU2AF1, PPA2, PPFIA1, PPP1R13B, PPP1R3A, PPP2CB, PPP2R2C, PPP2R5C, PPP6C, PPWD1, PRCC, PRDM16, PRELID2, PRICKLE2, PRIMPOL, PRKCB, PRKCE, PROM1, PRPF39, PRPF40A, PRPSAP2, PRR11, PRR5-ARHGAP8, PSD3, PSMB7, PSMD11, PSMF1, PTDSS2, PTGES2, PTK2, PTPN11, PTPRD, PTPRE, PTPRM, PTPRN2, PTPRT, PUDP, PUS7, QRICH1, QRICH2, QTMAN, R3HDM1, R3HDM2, RAB11FIP3, RAB27B, RAB3IP, RABEPK, RABGAP1, RABGAP1L, RABL2B, RAD51, RAD54B, RAD54L2, RAI2, RALBP1, RALGAPA1, RANBP3, RAP1B, RAP1GDS1, RAPGEF4, RASA2, RASAL1, RBFOX1, RBFOX2, RBM4, RBMS3, RBPJ, RBPMS, RCHY1, RECK, RELN, REPS2, REST, RET, RETREG1, RFLNA, RFTN1, RFTN2, RFX3, RGPD5, RGPD6, RGS6, RGS7, RHOT1, RIMS1, RIMS2, RIOK1, RIOK3, RLF, RNF130, RNF169, RNF25, RPGR, RPH3A, RPL21, RPS6KA6, RRAGB, RRAS2, RTN3, RTN4IP1, RUFY1, RUFY2, RWDD4, RYR2, RYR3, SAE1, SAMD12, SAMSN1, SAP30BP, SAR1B, SCAF4, SCAMP1, SCCPDH, SCMH1, SCRN2, SECISBP2, SEL1L, SEL1L3, SELENOF, SEMA5A, SENP7, SEPTIN11, SEPTIN7, SETD1A, SETD2, SFI1, SFMBT1, SFMBT2, SFT2D1, SFXN4, SH3GL3, SH3KBP1, SHC3, SHISA9, SHISAL2A, SHROOM2, SHROOM3, SHTN1, SIMC1, SKAP2, SLC12A1, SLC13A3, SLC19A1, SLC20A2, SLC22A9, SLC24A2, SLC25A12, SLC25A13, SLC25A21, SLC25A26, SLC25A27, SLC25A48, SLC26A2, SLC27A6, SLC29A1, SLC35F4, SLC38A10, SLC38A4, SLC38A5, SLC38A6, SLC41A2, SLC48A1, SLC4A4, SLC4A8, SLC6A11, SLC6A9, SLF1, SLIT1, SLIT2, SMAD2, SMAD3, SMAP1, SMARCAD1, SMKR1, SMUG1, SMYD4, SNRNP48, SNRPD1, SNTG1, SNX27, SNX30, SNX4, SORBS2, SORCS1, SOX5, SOX6, SPACA6, SPAG6, SPATA6L, SPATS2, SPHKAP, SPIN1, SPINK9, SPIRE2, SRRM4, SRSF11, SSBP3, SSPN, ST3GAL5, ST6GALNAC4, ST7, STAG3, STAMBPL1, STARD3NL, STK36, STK4, STON1-GTF2A1L, STPG2, STRADA, STRADB, STRBP, STRN3, STXBP5L, SUGCT, SUGP1, SUPT3H, SUPT6H, SYNE2, SYNGAP1, SYNPO, SYNPR, SYT16, SZRD1, TACC2, TAF1D, TAF2, TAF3, TAF7L, TARS3, TASOR2, TATDN1, TBC1D15, TBC1D2, TBC1D32, TBC1D5, TBCD, TBCK, TBL1XR1, TCEA2, TCERG1, TCF12, TCF4, TCF7L2, TEK, TENT2, TGFA, THSD7B, THUMPD3, TIAM1, TIMMDC1, TLE1, TLE4, TLK2, TM9SF3, TM9SF4, TMC2, TMCC1, TMCO1, TMEFF1, TMEFF2, TMEM131, TMEM135, TMEM150C, TMEM161A, TMEM164, TMEM169, TMEM181, TMEM182, TMEM185A, TMEM219, TMEM263, TMEM267, TMEM38B, TMEM39B, TMEM62, TMEM63C, TNFSF13B, TNKS2, TOM1L1, TOM1L2, TOMM20, TOMM5, TOMM7, TPRG1, TRAK2, TRIM44, TRIM54, TRMT1L, TTC29, TTC3, TTC7B, TTC8, TTLL7, TTLL9, TUBB4A, TULP3, TUSC3, TXLNG, TXNRD2, UBA3, UBTD2, UBXN7, UCHL3, UEVLD, UGGT2, ULK2, UNC79, UPF3A, UQCRH, USH2A, USP12, USP45, USP47, USP48, USP50, USPL1, UTP23, UTRN, UVRAG, UXT, VANGL1, VDAC3, VEZT, VILL, VIPR2, VPS13A, VPS13C, VPS36, VPS37B, VPS41, VPS8, VRK3, VSTM4, VWA8, WDFY2, WDPCP, WDR17, WDR36, WLS, WSCD2, WWC2, WWOX, YTHDC2, ZBBX, ZBTB3, ZBTB37, ZBTB43, ZCCHC7, ZDHHC14, ZDHHC20, ZFAND3, ZFHX3, ZFR2, ZFYVE27, ZMAT4, ZNF138, ZNF140, ZNF226, ZNF233, ZNF248, ZNF292, ZNF320, ZNF33B, ZNF346, ZNF382, ZNF385B, ZNF385D, ZNF44, ZNF442, ZNF561, ZNF573, ZNF618, ZNF630, ZNF638, ZNF674, ZNF682, ZNF717, ZNF721, ZNF75D, ZNF786, ZNF85, ZNG1A, ZNG1E, ZNG1F, ZRANB3, ZRSR2, ZSCAN32, ZSWIM7, ZW10
Column: 41586_2026_11119_MOESM4_ESM.csv--gene_name

Genes (550): ABI1, ABI2, ABL1, ACADSB, ACAP2, ACBD6, ACSL4, ADAM17, ADAM23, ADAMTS6, ADCYAP1R1, ADGRL1, ADGRL2, ADGRL3, AFDN, AFF1, AFF4, AFG1L, AGAP1, AGAP4, AGAP5, AGAP9, AGO3, AGO4, AGRN, ALG6, ANGPT1, ANK1, ANK2, ANKRD18A, ANKRD36B, ANKRD36C, ANKS1B, ANPEP, ANXA6, AP1B1, AP1G1, AP1S2, AP2M1, APBB1, APBB2, APBB3, ARHGAP23, ARHGAP44, ARHGAP5, ARHGEF12, ARL2BP, ARL6, ARR3, ARRB1, ARVCF, AS3MT, ASAP1, ASAP2, ASB3, ATG16L1, ATL1, ATL2, ATP1B2, ATP6V0A1, ATP8B2, ATRNL1, ATXN7, AXL, BCO1, BEND7, BICD1, BICDL1, BIN1, BRINP3, BTAF1, CACNA1A, CACNA1D, CACNA2D1, CACNA2D2, CACNA2D3, CACNB1, CACNB3, CACNB4, CADPS, CADPS2, CAMK1D, CAMTA1, CAMTA2, CARMIL1, CCDC102B, CCDC66, CCDC85A, CCNY, CCSER1, CCT3, CD99L2, CDC14B, CDH23, CDH9, CDK5RAP2, CDON, CDYL, CELF2, CELF4, CELSR3, CEP104, CEP44, CERS6, CFAP90, CHCHD6, CHM, CHODL, CHPT1, CHRDL1, CIT, CLASP1, CLASP2, CLEC16A, CLIP1, CNTN4, COL11A1, COL13A1, COL4A1, COMMD10, CPEB2, CPEB3, CPEB4, CPNE3, CRLF1, CRLF3, CSNK1D, CSNK1G3, CTNND1, CYLD, CYTH2, CYYR1, DCTN1, DCTN2, DCTN4, DCX, DDHD1, DELE1, DENND4A, DGKB, DICER1, DLC1, DLGAP1, DNAAF1, DNAI1, DNAI7, DNM1, DNM3, DOC2A, DOCK10, DOCK11, DOCK3, DOCK7, DOCK9, DOP1A, DTNB, DTWD1, DUSP22, DYM, DYNC2H1, DYNLL1, EBF1, EDEM3, EEA1, EGFLAM, EIF4G3, ELAVL2, ELOC, ELP1, EMC1, ENAH, ENTREP2, EPB41L4A, EPRS1, ERC1, ERC2, ERGIC3, ESPN, EVI5, EXOC1, EXOSC8, EYA3, FAM135A, FAM168A, FAM24B, FANK1, FBXL16, FBXO16, FBXO25, FHOD1, FIP1L1, FLNA, FMN2, FMNL1, FNBP1, FNBP1L, FOXN3, FRY, FRYL, FSD1L, GDPD5, GFRA1, GIT1, GIT2, GLCCI1, GLIS1, GMEB1, GMPPA, GNL3L, GOPC, GOSR1, GPHN, GRAMD1A, GRAMD1B, GRIK4, GTF2E2, GTF2H2C, HERC4, HIBCH, HLF, HMGA2, HOOK2, HOOK3, HUWE1, HYDIN, IL17RE, IMPACT, INPP4A, INTS13, IP6K2, IPCEF1, ITGB3, ITIH5, ITSN1, JUP, KCNH7, KCNN1, KCNQ5, KDM1A, KIAA0930, KIF1A, KIF1B, KIF1C, KIF21A, KIF3A, KIFAP3, KIT, KLF7, KMT2C, L1CAM, LAMA2, LCP1, LRRC23, LRRFIP1, LTBP1, LYSMD4, MACF1, MACROD2, MAP2K4, MAP4K4, MAP9, MAPK10, MARCHF10, MATCAP2, MCC, MDGA2, MED23, MEF2A, MEF2C, MEF2D, METAP1, METAP2, MFSD6, MGAT5, MGAT5B, MICU1, MINK1, MOB4, MON2, MPP3, MPP4, MPP7, MPPED2, MSI2, MTA1, MTSS2, MYH10, MYH9, MYO18A, MYO1E, MYO5A, MYO6, N4BP2L2, NAA25, NACC2, NALCN, NAV1, NAV2, NBEA, NBEAL1, NCBP3, NCK2, NCKAP1, NCOR1, NDUFAF2, NECAB2, NEDD4L, NELFA, NFASC, NFKB1, NFYC, NINL, NR3C2, NRBP1, NRCAM, NRF1, NRG1, NRG3, NRXN1, NRXN2, NRXN3, NSFL1C, NSMF, NTRK1, NUCB2, OCRL, ODAD3, OS9, OSBPL1A, PACSIN2, PAK3, PAN3, PATJ, PBX1, PCBP3, PCGF6, PCLO, PDLIM7, PDPN, PEAK1, PER3, PHC1, PHF20L1, PHF21A, PHIP, PHTF1, PI4K2B, PIP4K2A, PKD1, PLA2G4A, PLCH2, PLEC, PLEKHA5, PLEKHM1, PLS3, POC1B, POLR3F, PPFIA1, PPFIA3, PPFIA4, PPP1R12B, PPP1R9A, PPP2R2C, PPP2R5C, PPP3CC, PPP6R3, PRDM10, PRDM16, PRKACB, PROM1, PSAP, PSD2, PSD3, PTCH1, PTK2, PTPRA, PTPRD, PTPRF, PTPRK, PTPRM, PTPRS, PTPRU, PUS7, QTMAN, RAB27B, RAB3GAP1, RAD51, RAD54B, RAD54L, RALGAPA1, RANBP3, RAP1B, RAP1GDS1, RAPGEF2, RAPGEF4, RAPGEF6, RASA2, RBFOX1, RBM4, RELN, REPS2, REST, RFTN1, RHBDL3, RHOT1, RIMS1, RIMS2, RIT1, ROBO3, RPGRIP1L, RTN4IP1, RUNDC1, RYR1, RYR2, SAE1, SAMD12, SBF2, SEC31B, SECISBP2, SEMA5A, SENP6, SENP7, SFT2D1, SGIP1, SH3GLB1, SH3GLB2, SHANK1, SHANK2, SHANK3, SHISA9, SHTN1, SIDT1, SIDT2, SLC12A1, SLC12A7, SLC19A1, SLC20A2, SLC22A23, SLC25A21, SLC25A26, SLC29A1, SLC38A10, SLC38A6, SLC39A8, SLC43A2, SLIT2, SMAP1, SNAP91, SNX14, SNX2, SNX21, SNX30, SORBS1, SORBS2, SOX5, SOX6, SPAG6, SPATS2, SPOCK1, SPOCK3, SPTAN1, SRC, SSR1, STAG3, STARD3NL, STK31, STUM, STX2, SUCO, SUPT6H, SYNE1, SYNGAP1, SYNJ1, SZRD1, TACC2, TAF1, TAF3, TATDN1, TBC1D30, TBC1D31, TBC1D4, TC2N, TENM1, TENM2, TENM3, TENM4, TENT2, TGFA, THSD7B, TLE4, TMCC1, TMEM135, TMEM169, TMEM184B, TMEM245, TMEM63C, TNIK, TNIP1, TNNT2, TPD52, TPD52L2, TRAPPC8, TRAPPC9, TRDN, TRIM2, TRIM9, TSPOAP1, TTC28, TTC29, TTC7B, TTC8, TUSC3, TXNRD2, UBE2D3, UBXN7, UCHL3, UGGT2, UMAD1, UNC13B, UNC13C, UNC5D, UNC79, UQCRH, USP48, VAV2, VDAC3, VPS13C, VTI1A, WDFY2, WDPCP, WDR17, WDR27, WNK1, XPO6, YWHAH, ZBTB37, ZCCHC7, ZDHHC15, ZDHHC20, ZFYVE27, ZNF226, ZNF23, ZNF285, ZNF382, ZNF587, ZNF638, ZNF674, ZNRF2, ZRSR2, ZSWIM7
Column: 41586_2026_11119_MOESM13_ESM.csv--geneName

Paper: PMC13781783
